Paper: PMC10899754
Source: Rummagene, which extracts columns of genes from supplementary tables. Genes are given as human symbols even where the study used another organism, and not in the table's order.

Column: gkad1196_supplemental_file.pdf-8-Target
Genes (5): BRCA2 RAD52 BRCA1 RAD51 PALB2

Column: gkad1196_supplemental_file.pdf-9-Primary_antibodies
Genes (10): NHEJ1 RAD51 LIG4 PRKDC RAD52 BRCA1 GAPDH BRCA2 XRCC4 PALB2
